Paper: PMC3499550
Source: Rummagene, which extracts columns of genes from supplementary tables. Genes are given as human symbols even where the study used another organism, and not in the table's order.

Column: pone.0049175.s005.xls-novel_predicted_genes-Unnamed_0
Caption: model-derived probability of being PCa related was 0.32, df = 200; p = 2×10–6. **Table S5**  Individual contributing variables in novel predicted PCa genes. Highlighted variables contribute to a high probability for a gene to be PCa associated. For binary variables, positive contributors have the value of 1; for continuous variables, predictors have a value higher than m+σ, where m is a mean and σ is a standard deviation.(XLS)  Click here for additional data file
Genes (109): ACVRL1, ADAM9, AKAP1, AKAP11, AMBN, AMELX, ANAPC5, ANG, ANGPT1, ANXA1, ARTN, ATF7, AURKA, CALM1, CCL2, CCN2, CCNL2, CD177, CD4, CD8A, CFB, COL4A6, COMP, CPLX3, CREM, CSTA, CXCL1, DKK1, DLG1, DUSP2, FGF18, FGF6, FGF9, FN1, FOS, GAS6, GDNF, GFER, GHR, GPI, GREM1, HDGF, HSP90AB1, HSPB1, IGF2, IGFBP4, IKZF1, IL1B, IL2, INSR, IRS1, JAG1, JAM3, JUP, KITLG, LAMA5, LGALS3, LTF, MAP2K7, MAPK6, MEF2A, MEF2C, MIA, NCAPD3, NDP, NELL1, NPM1, NPY, NR3C1, NRG1, NXPE4, OR51E1, PCDHB1, PCDHB8, PDGFC, PDGFD, PDLIM5, PGF, PPP3CB, PROK2, PTN, RACK1, RELA, SATB1, SCUBE2, SIRT1, SKI, SMAD1, SOD1, SPHK1, SPMIP8, SPON2, SPRED1, SYK, TBX3, TFF1, TGFA, THBS4, TRAF6, TRIP6, TYRO3, UPK3A, VEGFB, VHL, WNT5B, XCL2, YAP1, ZNF35, ZNF532

Column: pone.0049175.s002.docx-0-Gene_symbol
Caption: this question, we identified the top 100 breast and top 100 lung cancer genes (**Table S2**)  The top 100 breast cancer and 100 lung cancer genes identified by using the KnowledgeNet approach.(DOCX)  Click here for additional data file
Genes (93): ABCG2, ADH1B, AR, ATM, BARD1, BCAR1, BCCIP, BCL2, BCL6, BRCA1, BRCA2, CCN1, CCND1, CD44, CDH1, CDKN1A, CDKN1B, CHEK2, COMT, CYP19A1, CYP1A1, CYP1B1, CYP2E1, CYP3A4, DPYD, DUSP3, EBAG9, EGFR, ERBB2, ESR1, ESR2, ETS1, FAS, FBLN1, FEN1, FHIT, GJA1, GPER1, GSTM1, GSTP1, GSTT1, HIF1A, IGF1, IGF1R, IGF2R, IGFBP3, IL18, IL1A, IL6, IRS1, IRS2, ITGB3, JUN, KLK10, LACRT, MAPK1, MAPK3, MDM2, MEST, MMP2, MMP9, MTA1, MTHFR, MUC1, MYC, NAT2, NCOA3, NFKB1, NRG1, PBOV1, PCGF2, PLAU, PPARA, PPARG, PRKCA, PTGS2, PTK2, PTPRG, RAC1, RASSF1, SDC1, SERPINB5, SHBG, SNCG, SPP1, TERT, TFF1, TGFB1, TGFBR2, TP53, TSG101, VEGFA, WT1

Column: pone.0049175.s002.docx-1-Gene_symbol
Genes (95): ABCG2, ADH5, AKR1C1, ALDH3A1, AREG, ASCL1, BCL2, BIRC2, BIRC3, BPIFA1, CADM1, CASP8, CAV1, CDH1, CDH13, CDKN1B, CDKN2A, CDKN2B, COX17, CSF2, CTAG2, CTNNB1, CTSB, CXCL12, CXCL8, CXCR4, CYP1A1, CYP2A13, DLC1, EGFR, ELAVL4, ERBB2, ERCC2, FAS, FASN, FEN1, FGF2, FHIT, GSTM1, GSTP1, GSTT1, IGF1, IGFBP3, IL10, IL1B, ING1, ITGA9, JUP, KRAS, KRT8, LGALS3, LGALS3BP, MAGEC2, MAPK1, MGMT, MMP2, MMP9, MPO, MVP, MYC, MYO18B, NKX2-1, NME1, NQO1, OGG1, PLAU, PLAUR, PRKCA, PRKCE, PTGS2, RALBP1, RARB, RASSF1, RBL2, RBM6, RHOA, SEMA3B, SFTPB, SFTPD, SKP2, SLPI, SMARCA4, SOCS3, THPO, TOP1, TOP2A, TP53, TSPYL2, TUBB2A, TYMS, UBA7, VEGFA, VEGFC, XIAP, XRCC1

Column: pone.0049175.s001.xlsx-Sheet1-Unnamed_0
Caption: We identified a total of 707 genes with CSs ranging from 2.663 to 0.001 (**Table S1**)  The 707 genes with CS ranging from 2.663 to 0.001; we used the top 100 of these genes as “known PCa genes.”(XLSX)  Click here for additional data file
Genes (645): ABCC2, ABCC3, ACO2, ACOT2, ACP3, ACP4, ACP6, ACTG2, ADA, ADAM17, ADM, ADRA1A, ADRA1B, ADRA1D, AHR, AKIP1, AKR1C2, AKR1C3, AKT1, AKT2, AKT3, ALCAM, ALOX12, ALOX15, ALOX5, ALPL, AMACR, AMH, ANKH, ANP32D, ANXA2, AP2A1, APAF1, APC, APOE, AR, AREG, ARL9, ASAH1, ATM, ATP12A, ATP2A3, AZGP1, BAD, BAG1, BAX, BCAR1, BCL2, BCL2L1, BCL9L, BIN1, BIRC5, BLID, BMP2, BMP5, BMPR1B, BMX, BRAF, BRCA1, BRCA2, BTG2, CA9, CADM1, CADM3, CADM4, CAPN1, CARM1, CASP3, CASP8, CAV1, CAV2, CBX7, CCN1, CCND1, CCND2, CCNG1, CD40LG, CD82, CDC25A, CDC25B, CDC42, CDC6, CDC73, CDH1, CDH2, CDH3, CDK1, CDK2, CDK5, CDK5R1, CDKN1A, CDKN1B, CDKN2A, CDKN3, CFLAR, CHEK2, CHGA, CHKA, CHMP3, CLDN7, CLU, CNR1, COL4A3, COMT, COX6C, CP, CPA4, CPNE8, CREBBP, CRISP3, CRK, CSF1R, CSMD1, CSNK2B, CSRP2, CTAG1A, CTCF, CTNNB1, CTNND1, CTSF, CTSH, CTSK, CX3CR1, CXCL12, CXCL8, CXCR4, CYP1A1, CYP1B1, CYP27B1, CYP2D6, CYP3A4, CYP3A5, CYP7B1, DAAM1, DAAM2, DAB2, DAB2IP, DAXX, DDX21, DDX53, DEFB1, DHX9, DIAPH1, DIAPH2, DLC1, DLG5, DMBT1, DMP1, DOCK4, DPM3, DPP4, DRD1, DRD2, DRG1, E2F1, E2F4, EAF2, EBAG9, EDEM3, EDNRA, EEF1A1, EGF, EGFR, EGR1, EIF3H, ELAC1, ELAC2, ELAVL1, ELF5, ELK1, ELOC, ENAH, ENG, ENPP3, ENTREP3, EP300, EPAS1, EPHA2, EPHB2, EPOR, ERBB2, ERBB3, ERBB4, ERCC1, ERGIC2, ESR1, ESR2, ETNK1, ETV6, EZH2, F2, F2R, F2RL1, F3, FADD, FAS, FASN, FGF1, FGF12, FGF17, FGF2, FGF8, FGFR2, FHIT, FLNA, FLT1, FLT4, FMNL1, FMNL2, FMNL3, FOLH1, FOSL1, FOXO1, FOXO3, FUT5, FXYD3, GADD45A, GAGE1, GDF15, GHRH, GHRHR, GHSR, GIPC1, GJA1, GJB1, GJB2, GLI1, GLIPR1, GNAL, GNRH1, GNRHR, GP1BA, GP5, GP9, GPR101, GPR78, GPR82, GPR87, GRB14, GRN, GRPR, GSK3B, GSR, GSTA1, GSTM1, GSTM3, GSTP1, GSTT1, HAS1, HAS2, HAS3, HCAR1, HDAC1, HGF, HHIP, HIF1A, HIP1, HIPK3, HLA-A, HMG20B, HMGA1, HMGB1, HNF1A, HOXB13, HPN, HRAS, HSD3B1, HSDL1, HSF1, HSPA5, IBSP, ID1, IFI16, IGF1, IGF1R, IGF2R, IGFBP1, IGFBP2, IGFBP3, IGFBP7, IGSF8, IL10, IL10RA, IL11RA, IL17A, IL17RC, IL4, IL6, ILK, INHA, INHBC, INS, INTS6, ITGA2B, ITGA3, ITGA6, ITGAV, ITGB1, ITGB3, ITGB4, JAK2, JDP2, JTB, JUN, JUND, KAT7, KCNRG, KLF10, KLF12, KLF5, KLF6, KLK1, KLK10, KLK11, KLK13, KLK14, KLK15, KLK2, KLK3, KLK5, KLK6, KLK7, KLK8, KRAS, LAPTM4A, LCP1, LEP, LGALS3, LGALS8, LHB, LIMA1, LIMK1, LRIG1, LSM1, LTA, LTBR, LZTS1, LZTS2, MAK, MANF, MAP2K1, MAP2K2, MAP2K3, MAP2K5, MAP3K1, MAP3K5, MAP3K7, MAPK1, MAPK3, MAPK8, MAPK9, MBD1, MBD2, MCAM, MCL1, MECP2, MED1, MED12, MED13, MED14, MED15, MED16, MED17, MED24, MED25, MED28, MED30, MED4, MET, METAP2, MIF, MLH1, MME, MMP14, MMP15, MMP16, MMP17, MMP2, MMP24, MMP26, MMP9, MSH2, MSMB, MSR1, MT2A, MT3, MTA1, MTHFR, MTOR, MTSS1, MXI1, MYC, MYH11, NAT1, NAT2, NCOA2, NCOA3, NCOA4, NCOR2, NDRG1, NEDD4L, NFATC1, NFKB1, NKX3-1, NME1, NMNAT2, NONO, NOS3, NOTCH1, NPL, NR0B1, NR2C1, NR4A1, NRP1, NSD1, NUCLEOLIN, NUDC, NUDT1, OGG1, OR51E2, OSM, OXGR1, P2RY13, PAGE1, PAGE4, PAK6, PARP1, PAWR, PBOV1, PCBP1, PCBP2, PCDH11X, PCSK1, PCSK2, PDE9A, PDGFRB, PDS5B, PDZD2, PEBP1, PFKFB4, PGR, PIK3R1, PIM1, PIN1, PIP, PKN1, PLAT, PLAU, PLAUR, PLG, PLK1, PLN, PLPP1, PML, PMS2, PNN, PON1, PPARA, PPARG, PPFIA2, PRAC1, PRDX1, PRDX2, PRDX3, PRDX4, PRKCA, PRKCD, PRKCE, PRKCZ, PRKD1, PRL, PROC, PROS1, PRSS8, PSAP, PSCA, PTEN, PTGS1, PTGS2, PTHLH, PTK2B, PTK6, PTOV1, PTPRA, PTTG1, RAB3D, RAD21, RAD9A, RANBP9, RARA, RARB, RARG, RASAL2, RASGRP1, RASSF1, RB1, RBL2, RCBTB2, RCHY1, RDH11, REPS2, RGN, RGS8, RHOA, RHOXF1, RLN1, RLN2, RNASEL, RNF14, RNF4, RORA, RPS3A, RRM2, RRM2B, RTKN, RUNX2, RXRA, RXRB, RXRG, S100P, SART3, SDC1, SEMG1, SEMG2, SFN, SFRP4, SHBG, SHC1, SHCBP1, SHH, SIAH1, SIM2, SKP2, SLC4A2, SLC5A5, SLN, SMAD3, SMAD4, SMAD7, SMG7, SMTN, SNRPA, SOD2, SOX5, SOX9, SP1, SP3, SPDEF, SPP1, SRA1, SRD5A1, SRD5A2, SREBF1, SREBF2, SSTR1, SSTR2, SSTR3, SSTR4, ST14, ST7, STAT1, STAT3, STEAP1, STEAP2, STEAP3, STS, STUB1, SUPT20H, SVIL, SWT1, SYNPO2, SYT7, SYTL1, TAAR8, TAF7, TAOK2, TAS1R1, TBC1D2, TBC1D3, TCF7L2, TERT, TES, TFAP2A, TFPI, TFPI2, TFRC, TGFB1, TGFB2, TGFBI, TGM4, THBS1, THOC7, THRAP3, TIMP1, TIMP2, TIMP3, TIMP4, TJP1, TMEFF1, TMEFF2, TMF1, TNF, TNNI3, TNNT2, TNS1, TNS4, TP53, TP63, TPD52, TRAF4, TRIB3, TRIM36, TRIM68, TRMT1L, TRPM8, TRPS1, TRPV6, TSG101, TSGA10, TSPO, TSPY1, TUBB2A, TUBB3, TUBB4A, TUBB4B, TUBB6, TUSC3, TWIST1, UBIAD1, UGT2B4, UQCRH, USF2, USP2, VDR, VEGFA, VEGFC, VIM, WDR19, WFDC1, WNK1, WT1, XBP1, XRCC1, ZMIZ1, ZNF185
